Source: Rummagene, which extracts columns of genes from supplementary tables. Genes are given as human symbols even where the study used another organism, and not in the table's order.

Genes (10): ASXL1, BCOR, CEBPA, EZH2, RUNX1, SF3B1, SRSF2, STAG2, U2AF1, ZRSR2
Column: 41408_2024_1061_MOESM1_ESM.pdf-4-FLT3_ITD

Genes (11): ASXL1, BCOR, CEBPA, EZH2, NPM1, RUNX1, SF3B1, SRSF2, STAG2, U2AF1, ZRSR2
Column: 41408_2024_1061_MOESM1_ESM.pdf-5-FLT3_ITD

Genes (32): BRINP3, CDKN2A, CEBPA, CROCC, CSF3R, ETV6, EZH2, FLT3, GATA2, IDH1, IDH2, KIT, KRAS, MYC, NF1, NRAS, PDS5B, PHF6, PLCE1, PTPN11, RAD21, RUNX1, SF3B1, SMC1A, SMC3, SPEN, SRSF2, STAG2, TET2, U2AF1, WT1, ZRSR2
Column: 41408_2024_1061_MOESM1_ESM.pdf-6-FLT-ITD

Genes (30): ASXL1, BCOR, CEBPA, CROCC, CSF3R, DNMT3A, ETV6, EZH2, FLT3, GATA2, IDH1, IDH2, JAK2, MYC, NF1, NPM1, PDS5B, PHF6, PLCE1, PTPN11, RAD21, SF3B1, SMC1A, SMC3, SPEN, SRSF2, STAG2, TET2, U2AF1, WT1
Column: 41408_2024_1061_MOESM1_ESM.pdf-7-ELN_2017

Genes (9): CD226, CD2BP2, CD302, CD59, CD70, CD74, CD82, CD99, CD99L2
Column: 41408_2024_1061_MOESM1_ESM.pdf-9-CD5L

Genes (10): CD226, CD2BP2, CD302, CD320, CD59, CD70, CD74, CD82, CD99, CD99L2
Column: 41408_2024_1061_MOESM1_ESM.pdf-9-CD5L_1

Genes (38): ASXL1, BCOR, BRINP3, CDKN2A, CEBPA, CROCC, CSF3R, DNMT3A, ETV6, EZH2, FLT3, GATA2, IDH1, IDH2, JAK2, KIT, KRAS, MYC, NF1, NPM1, NRAS, PDS5B, PHF6, PLCE1, PTPN11, RAD21, RUNX1, SF3B1, SMC1A, SMC3, SPEN, SRSF2, STAG2, TET2, TP53, U2AF1, WT1, ZRSR2
Column: 41408_2024_1061_MOESM10_ESM.xlsx-S9_Mutational_profile-Supplementary_Table_S9_Mutational_event_frequencies_and_statistical_testing; 41408_2024_1061_MOESM10_ESM.xlsx-S9_Mutational_profile-Unnamed_6

Genes (35): ASXL1, BCOR, CEBPA, CROCC, CSF3R, DNMT3A, ETV6, EZH2, FLT3, GATA2, IDH1, IDH2, JAK2, KIT, KRAS, MYC, NF1, NPM1, NRAS, PDS5B, PHF6, PLCE1, PTPN11, RAD21, RUNX1, SF3B1, SMC1A, SMC3, SPEN, SRSF2, STAG2, TET2, TP53, U2AF1, WT1
Column: 41408_2024_1061_MOESM10_ESM.xlsx-S9_Mutational_profile-Unnamed_12; 41408_2024_1061_MOESM10_ESM.xlsx-S9_Mutational_profile-Unnamed_18

Genes (180): ADORA3, AGT, AHR, APP, ARNT2, ATF2, BTK, CCL11, CCL3, CCR2, CD36, CD40LG, CD44, CGAS, CHD1, CHUK, CISH, CITED2, COL18A1, COX4I1, CR1L, CSF1, CSF2, CTSG, DDX5, DKK1, DLX1, DRD2, DUSP1, EDN1, EGF, EGR1, EIF2AK2, ELAVL1, EPAS1, ESRRA, F2, FCGR2A, FEV, FGF2, FGFR1, FKBP10, FN1, FOXC1, FOXF1, FRS3, GATA1, GDF2, GIP, GMNN, GNAI3, GPER1, GRIN3A, HGF, HIF1A, HMG20A, HMGB1, HSPB8, IFIH1, IFNA2, IFNG, IKBKB, IKBKG, IKZF1, IKZF3, IL17A, IL17F, IL18, IL1A, IL1B, IL1RN, IL2, IL27, IL3, IL33, IL4I1, IL6, IL6R, IL7, IMMT, INSIG1, IRF1, IRF3, IRGM, JAK1, JAK2, JUN, KITLG, LACTB, LEP, LRRFIP2, MAP2K1, MAP2K3, MAP3K14, MAP3K8, MAPK14, MAPK3, MAPK8, MAVS, MEF2A, MEOX2, METTL4, MRTFA, MRTFB, MYD88, NCOR1, NFATC1, NFATC2, NFKB1, NFKBIA, NOD2, NOTCH3, NPM1, OSM, PAF1, PFKFB3, POU5F1, PRKCD, PRKD1, PRL, PSMB11, PTGS2, PTH, PTN, PTPRJ, RAF1, RC3H1, REL, RELA, RIGI, RIPK2, RNASEH2B, RNF5, ROCK1, RRAS2, SAMSN1, SLC15A4, SMARCA4, SOCS1, SORL1, SOX1, SOX3, SP1, SPI1, SPRY2, SRF, SS18, SSTR2, STAT1, STAT3, STEAP3, STING1, SUPT20H, TAC1, TASL, TCF7L2, TEAD2, TEAD3, TERT, TGFB1, TGFB3, TGM2, THPO, TICAM1, TLR3, TLR4, TLR7, TLR9, TNF, TNFAIP3, TNFRSF1B, TNFSF11, TRAF3IP2, TREM1, TWIST1, USP18, VEGFA, WNT3A, YAP1, YTHDF1
Column: 41408_2024_1061_MOESM16_ESM.xlsx-S15_IPA_UpReg_analysis-Supplementary_Table_S15_IPA_Upstream_Regulator_Analysis

Genes (25): ACAD10, ACADM, B3GALT6, CCDC91, CFAP119, CREBBP, DALRD3, DMAC2, ENKD1, ESYT1, G6PC3, GMPR2, MRI1, NUDT13, OASL, PEAR1, REC8, RWDD2B, SCAP, SLC25A46, SNX14, SUMF2, THBD, TPRN, UGCG
Column: 41408_2024_1061_MOESM17_ESM.xlsx-Sheet_1-Supplementary_Table_S16_25-gene_signature_and_commonly_identified_genes_across_bootstrapping_iterations

Genes (341): ABCA12, ABCB1, ACAD11, ACTA2, AEN, AFP, AGT, AGTR1, AIFM1, AIFM2, ALOX5, ANLN, ANXA1, APAF1, APC, APEX1, APOB, APOBEC1, AR, ARID3A, ARNT2, ATF3, ATR, BAK1, BANP, BAX, BBC3, BCL2, BCL2L14, BCL6, BDKRB2, BHLHE40, BID, BIRC5, BNIP3, BNIP3L, BRCA2, BTG2, BTG3, CASP1, CASP10, CASP6, CAV1, CBL, CCNB1, CCNB2, CCNG1, CCNK, CD44, CD82, CDC20, CDC25B, CDC25C, CDIP1, CDK1, CDKN1A, CDKN2A, CEL, CERS6, CES2, CGB7, CHEK1, CHMP4C, CKM, CKS2, COL18A1, COMT, CPT1C, CRYZ, CSF1, CST3, CST5, CTF1, CTSD, CX3CL1, CYFIP2, CYP21A2, DAPK1, DDB2, DDR1, DEF6, DGKZ, DHRS3, DKK1, DNMT1, DRAM1, DSP, DUSP1, DUSP2, DUSP4, DUSP5, DUSP6, DUT, E2F7, ECT2, EDA2R, EDN2, EGFR, EGR2, EPCAM, EPHA2, ERAP1, ERCC1, ESR1, F2R, FANCC, FAS, FBXO22, FDFT1, FDPS, FDXR, FLT1, FOS, FOXF1, FOXP3, FUCA1, FZD2, GAD2, GADD45A, GAMT, GBP1, GCH1, GDF15, GDF9, GFI1, GLS2, GPR87, GPX1, GSTP1, HAMP, HDC, HIC1, HMGCLL1, HMGCR, HNF4A, HPSE, HRAS, HSP90AB1, HSPA8, HTT, ID2, IER3, IER5, IFI16, IGF1R, IGFBP3, IRF2BP2, IRF5, IRF9, ISCU, KIAA0513, KITLG, KLLN, KRT14, KRT8, LARP1, LASP1, LDLR, LGALS3, LIF, LIMK2, LMNA, LONP1, LPIN1, MAD1L1, MAP4, MAP4K4, MAPK8, MB, MDM2, ME1, ME2, ME3, MET, MFN2, MLH1, MMP2, MPZL2, MSH2, MTA1, MVK, MYC, MYOG, NANOG, NCF2, NDRG1, NEK2, NINJ1, NLRC4, NOL3, NOS3, NOTCH1, NR0B2, NSG1, ODC1, OGN, ORM2, PADI4, PANK1, PAX2, PCBP4, PCDH10, PCNA, PEBP1, PERP, PGF, PHF1, PHLDA3, PIDD1, PIK3CA, PKD1, PLAAT4, PLAGL1, PLK1, PLK2, PLK3, PLTP, PMAIP1, PML, PMS2, POLD1, POLH, POMC, PPARGC1A, PPARGC1B, PPM1D, PPM1J, PRAP1, PRC1, PRDM1, PRKAB1, PRKN, PRODH, PROM1, PSRC1, PTCHD4, PTEN, PTGS2, PTK2, PTP4A1, PTPN6, PTTG1, PYCARD, RAB6C, RABGGTA, RAD17, RAD23A, RAD51, RAP2B, RARA, RB1, RBM38, RBPJ, RCHY1, RECQL4, RFC4, RGCC, RHOC, RND3, RNF144B, RPS27L, RRAD, RRM2B, RTN4, S100A2, S100A9, SALL2, SCD, SCN3B, SEMA3B, SEMA3F, SERPINA6, SERPINB5, SERPINE1, SESN1, SGK1, SH2D1A, SHBG, SIAH1, SIVA1, SLC2A4, SLC38A2, SLC6A6, SLC7A11, SOD2, SPATA18, STAG1, STX6, SUB1, SULF2, SUSD6, SYK, TBXAS1, TDG, TFAP2A, TFAP2C, TFF2, TGFA, TGM2, TIGAR, TLR10, TLR2, TLR3, TLR4, TLR5, TLR6, TLR8, TNFRSF10A, TNFRSF10B, TNFSF9, TP53, TP53AIP1, TP53BP1, TP53I3, TP53INP1, TP63, TP73, TPT1, TRAF4, TRIAP1, TRIM22, TRIM32, TRPC7, TSC2, TYRP1, UBD, UBTD1, ULK1, ULK2, UNC5A, UTF1, VCAN, VDR, VSIR, XPC, XPO1, YPEL3, YWHAG, ZFP36, ZMAT3, ZNF79
Column: 41408_2024_1061_MOESM18_ESM.xlsx-S17_TP53_genes_signatures-Supplementary_Table_S17_Reported_TP53_target_genes_and_gene_signatures

Genes (43): AIF1, ARMH1, ARPC2, BAALC, CCDC12, CD44, CIRSR, CORO1A, CYLD, CYTH4, DENND3, EFHD2, GAPDH, GNG11, HCST, IREB2, ISG15, ITGB2, ITM2A, LGALS1, LSP1, LST1, LUZP1, MAP3K8, MTDH, PLIN2, PTP4A2, PTPRE, RAB31, REL, RNF168, SFPQ, SLC38A1, SPINK2, SRSF10, STAT1, TENT5A, TMIGD2, TMSB4X, TNFSF13B, UBE2J1, ZBTB43, ZNF292
Column: 41408_2024_1061_MOESM18_ESM.xlsx-S17_TP53_genes_signatures-Unnamed_1

Paper: PMC11094182
